Source: Rummagene, which extracts columns of genes from supplementary tables. Genes are given as human symbols even where the study used another organism, and not in the table's order.

Genes (20): DPPA5, CPXM2, RHBG, SIRPD, SLC40A1, HSD11B1, ARG1, GUCY1B1, WFDC1, NOXRED1, HOATZ, C3orf80, LRCH1, EDA2R, PPARG, LBP, DAPP1, IRF7, MYD88, EPCIP
Column: oncotarget-09-23237.nxml--Up-regulated_Genes
Caption: genes related to this pathway were up-regulated in CLIC1-depleted KYSE70 cells (Figure 4A, Table **2**)  Toll-like receptor signaling pathway-related genes with expression levels in KYSE70 cells that were changed by the depletion of CLIC1Gene SymbolMYD88LBPTLR2IL1BTNFAIP3MAP2K6TNFUBDNFKB2LY96IL1AJUNIL33PPARATLR3TLR10

Genes (16): IL1A, PPARA, LY96, JUN, IL33, TLR2, TNF, UBD, TNFAIP3, MYD88, MAP2K6, TLR3, NFKB2, IL1B, TLR10, LBP
Column: oncotarget-09-23237.nxml--Toll-like_receptor_signaling_pathway

Paper: PMC5955400
